Paper: PMC13700177
Gene lists read by software from the paper's tables and supplementary files (Rummagene). Names were converted to human gene symbols, whatever the organism studied; row order is not kept.

Column: 12885_2026_16551_MOESM2_ESM.xlsx-Table_S2-Unnamed_1
Genes (199): AADAC ACTB AGR2 AKR1B10 AKR1C1 AKR1C2 AKR1C3 ALDH1A1 ALDH3A1 ANXA10 APOA2 APOC1 BTF3 C19orf33 CA2 CALM2 CFL1 CHCHD2 CLDN18 CLIC1 COX4I1 COX5B COX6B1 COX6C COX7A2 COX7B COX7C COX8A COXFA4 CRIP1 CST3 CSTB CTSE CYB5A CYSTM1 DBI DEFB1 DYNLL1 EEF1A1 FABP5 FAU FBLN1 FKBP1A FOXQ1 FTH1 FTL FXYD3 GAL GAST GKN1 GKN2 GPC3 GPX2 GSN GSTA1 GSTA2 GSTP1 H3-3A HPGD IFI27 IL6 KRT18 KRT19 KRT8 LGALS3 LYZ MAL2 MFAP2 MGST3 MSMB MT1E MT1G MUC1 MUC5AC MYL12A MYL12B MYL6 MYL9 NACA NDUFA1 NDUFB2 NOP10 NQO1 OST4 PDE4C PFDN5 PFN1 PLA2G10 POLR2L PON3 PPDPF PPIA PRDX1 PRDX5 PSCA PTMA RAC1 RAMP2 REP15 RNASE1 ROMO1 RPL10 RPL10A RPL11 RPL12 RPL13 RPL13A RPL14 RPL17 RPL18 RPL18A RPL19 RPL21 RPL22 RPL23A RPL24 RPL26 RPL27 RPL27A RPL28 RPL29 RPL30 RPL31 RPL32 RPL34 RPL35 RPL35A RPL36 RPL36A RPL36AL RPL37 RPL37A RPL38 RPL39 RPL41 RPL7 RPL7A RPL8 RPL9 RPLP0 RPLP1 RPLP2 RPS10 RPS11 RPS12 RPS13 RPS14 RPS15 RPS15A RPS16 RPS18 RPS19 RPS21 RPS23 RPS24 RPS25 RPS26 RPS27 RPS27A RPS28 RPS29 RPS3 RPS3A RPS4X RPS5 RPS6 RPS8 RPS9 S100A10 S100A11 S100A6 S100P SCP2 SCT SEC61G SERF2 SH3BGRL3 SMIM22 SOSTDC1 SOX21 SPINK1 TAGLN2 TFF1 TFF2 TMA7 TMEM258 TMSB10 TMSB4X TOMM7 TPT1 TSPAN8 TSPO TXN UBA52 UBL5 UQCR10 UQCRH UQCRQ VSIG2

Column: 12885_2026_16551_MOESM2_ESM.xlsx-Table_S2-Unnamed_2
Genes (195): ABCC3 ABCC5 ABHD2 ABLIM1 ACADVL ACTN4 AGR2 AHNAK AKAP13 AKR1B10 AKR1C1 AKR1C2 ALDH3A1 ANKRD36C ANXA10 ARGLU1 ARL14 ATF4 ATP2A3 B3GNT5 B4GALNT3 BAIAP2L1 BCAS1 BLOC1S1 BLVRB BTG1 C19orf33 CA2 CAPN8 CD55 CDH1 CDKN1A CEACAM5 CLDN18 CLTB COXFA4L3 CRIP1 CTNNA1 CTNND1 CTSD CTSE CYP2C18 CYP2S1 CYP3A5 CYSTM1 DSC2 DUSP1 EEIG1 EFHD2 ELF3 EMP1 EPHA2 EPS8 EPS8L1 ERN2 ETNK1 ETS2 EZR F2RL1 FA2H FCGBP FLNB FOSB FOXQ1 FXYD3 GALE GALNT6 GAST GKN1 GKN2 GPX2 GSN GSTP1 HES1 HPGD HSPB1 IER3 IFI27 IL1RN INF2 ISG20 ITGB4 ITPR3 JAG1 JUN JUND JUP KCNK1 KLF2 KLF4 KLF5 KLF6 KRT19 KRT8 LAMA3 LAMB3 LASP1 LDLR LGALS9B LGALS9C LIPH LMNA LMO7 MAL2 MAPK3 MARCKS MCL1 MICALL2 MLPH MSMB MT-ND4 MUC1 MUC5AC MXD1 NKX6-2 NQO1 OASL PARD6B PDE4C PHGR1 PHLDA2 PKP3 PLA2G10 PLAAT2 PLAC8 PLAUR PLEC PLXNB2 POLD4 PPDPF PPP1R15A PSAPL1 PSCA QSOX1 RAB11FIP1 RAB27B RAP2B RASEF RBM47 REP15 RHOB RIOK3 RNASE1 RRBP1 S100A11 S100A14 S100A6 S100P SAT1 SDC4 SDCBP2 SERF2 SFN SGMS2 SGSM3 SH3BGRL3 SLC38A2 SLC44A4 SLC5A5 SLC7A11 SLC7A8 SLC9A1 SLPI SMIM14 SMIM22 SOSTDC1 SPATS2L SPINK1 SPINT1 SQSTM1 ST14 STARD10 SULT1C2 SYTL2 TACSTD2 TAGLN2 TCF7L2 TESC TFF1 TFF2 TLE4 TM4SF1 TMC5 TMEM54 TMSB4X TSPAN1 TXNRD1 UGCG UGDH VAMP8 VILL VSIG1 VSIG2 YOD1 ZBTB43

Column: 12885_2026_16551_MOESM2_ESM.xlsx-Table_S2-Unnamed_3
Genes (200): ABHD11 ADRM1 AGPAT2 AGR3 AHCY ALDOA ANXA11 ANXA2 ANXA4 AP1S1 AP2S1 ARPC1B ASL ASS1 ATP1B3 AURKAIP1 BCAP31 C1QBP CCT3 CD55 CD9 CDH17 CEACAM6 CES2 CHCHD2 CIAO2B CIB1 CKS2 CLDN3 CLDN4 CLDN7 CLIC1 CNIH4 COX4I1 COX5A COX6A1 CTSB CXCL16 CYBA CYC1 CYCS DNAJC15 DNPH1 ECHS1 EEF1B2 EIF3I EIF6 EMP2 ENO1 ENY2 EPCAM ERGIC3 ETFA ETFB ETHE1 FABP2 FAM162A FAM3D FDPS FHL2 FUOM GAPDH GFUS GGCT GHITM GPRC5A GSTK1 HINT1 HMGA1 HSD17B2 HSPD1 IDH2 IFITM3 IL32 IMPDH2 KDELR1 KRT18 KRT19 KRT7 KRT8 KRTCAP3 LAD1 LDHA LGALS3 LGALS4 LSM4 MALL MDH2 MISP MLF2 MRPL13 MRPL37 MRPL4 MRPL41 MRPS12 MRPS35 MT-CO2 MTCH2 MUC13 MUC17 NDUFA6 NDUFA9 NDUFAB1 NDUFB9 NDUFC2 NDUFS2 NDUFS7 NDUFV1 NHERF1 NME1 PDCD6 PDLIM1 PEBP1 PERP PFN1 PGAM1 PHB1 PHLDA2 PKM PLEK2 POMP PON2 PPA1 PPIA PPIC PPP1R1B PRAP1 PRDX2 PRELID1 PRSS3 PSMA3 PSMA4 PSMA5 PSMA7 PSMB2 PSMB8 PSME2 PYCARD RAB25 RAN RANBP1 REG4 RER1 RHOC RPL18 RPL7A RPL8 RPLP0 RPS16 RPS19 RPS2 RPS5 S100A10 S100A14 S100A16 SDHA SDHB SERINC2 SERPINB1 SERPINB5 SERPINB6 SLC25A3 SLC25A39 SLC25A5 SLC39A4 SNRPB SOD1 SRI SSBP1 STAP2 STOML2 SUCLG1 TFF3 TFG TIMM13 TKT TMEM106C TMEM45B TMEM54 TMPRSS4 TNFRSF12A TPI1 TPM1 TPM3 TPMT TSPAN3 TSPAN8 TUBA1B TUBB TUFM TXN TXNDC17 UBE2I UQCRC1 UQCRC2 UQCRFS1 UQCRH VDAC1 VDAC2 VIL1

Column: 12885_2026_16551_MOESM2_ESM.xlsx-Table_S2-Unnamed_4
Genes (198): ABCA5 ACTG1 ANXA7 APLP1 ARX ATP6V0B ATP6V1G1 AZGP1 B2M BBLN BCAM BEX1 BEX2 BTG2 C11orf58 C12orf75 C18orf32 CACNA1A CADPS CALM1 CALM2 CAMK2N1 CBX6 CD63 CES1 CHGA CHGB CIRBP CLDN3 CLDN4 CNOT7 COXFA4L3 CPE CRIP2 CRYBA2 CUTA CYB5R3 DDIT3 DDX5 DIRAS3 DMKN DNAJA1 DNAJB9 DNAJC12 EGR1 EGR3 EGR4 EID1 EIF1 EIF4A2 ELAPOR1 ELL2 EMC10 ENPP2 EPCAM ERLN F10 FEV FKBP2 GABARAP GABARAPL2 GAST GC GCH1 GPR160 GPX3 GPX4 GTF2I H2BC21 H3-3A H3-3B HAP1 HEPACAM2 HERPUD1 HIGD1A HIPK2 HLA-A HLA-B HLA-C HMGN2 HMGN3 HOPX HSP90AA1 HSP90AB1 HSPA5 IDS IFI6 INSM1 ISL1 ITM2B JUNB KCTD12 KLF10 LY6H MAGED2 MAN1A1 MAP1B MAP1LC3A MARCKSL1 MDK MEAF6 MLXIPL MORF4L1 MS4A8 MT1F MYL6B N4BP2L2 NDFIP1 NEURL1 NEUROD1 NPDC1 P4HTM PAM PAX6 PBX1 PBXIP1 PCSK1 PCSK1N PCSK2 PEMT PFN2 PKIB PKM PLEKHB1 PRKAR1A PROX1 PRXL2A PTMS PTPRN PTPRN2 QDPR QPCT RAB3B RAP1GAP2 RBP1 RFX6 RGS17 RHBDD2 RIMBP2 RPL3 RTN4 SCG2 SCG3 SCG5 SCGB2A1 SCGN SEC11C SEC62 SERINC1 SERPINA1 SEZ6L2 SKP1 SLC29A4 SMDT1 SNAP25 SORBS2 SPINT2 SRP14 SRP9 SRSF5 SSR4 ST18 STMN1 SYP SYT4 SYT5 TBCB TCEAL3 TCEAL4 TERF2IP TIMP1 TM4SF4 TM4SF5 TMEM176A TMEM176B TMEM59 TP53INP1 TPD52 TPPP3 TSTD1 TTR TUBA1A TUBB2B TUSC3 UBALD1 UBB UCP2 VAMP2 VGF VMP1 VSTM2L VTN VWA5B2 WFDC2 YPEL5 YWHAQ ZKSCAN1 ZNF428

Column: 12885_2026_16551_MOESM2_ESM.xlsx-Table_S2-Unnamed_5
Genes (200): ACSL3 ADIRF ANXA5 APP AQP5 ATP1B1 ATP6V1G1 ATRAID BPIFB1 C16orf89 C6orf58 CCNG1 CD44 CD59 CD74 CDC42EP1 CEBPD CFB CLU COMMD6 CST3 CTSH CXCL1 CXCL17 CXCL2 CXCL3 DMKN DPP7 EEF1A1 EEF1B2 EEF1D EEF1G EEF2 EFNA1 EIF3E EIF3F EIF3H EIF3L EIF4B ELAPOR1 ERGIC1 ETV5 FAM3B FAM3D FBL FHL2 FMOD FTL FXYD5 GOLM1 GPRC5A HLA-DMA HLA-DPA1 HLA-DPB1 HLA-DQB1 HLA-DRA HLA-DRB1 HLA-DRB5 HMGN3 ID1 ID3 IFI6 IFITM3 IGFBP2 IMPDH2 IRF1 KCNE2 LCN2 LDHB LGALS3BP LRPAP1 LSR LTF LY6E LYZ MIA MMP1 MSMB MT-CYB MT-ND1 MT-ND2 MT-ND3 MT-ND4 MUC6 NACA NANS NAP1L1 NME4 NPC2 NPDC1 NPM1 NR4A1 NUCB1 PABPC1 PCBD1 PDLIM1 PDZK1IP1 PGC PIGR PLK2 PPA1 PPP1R1B PRDX4 PRR4 PRSS23 PSMB5 QSOX1 RAB13 REG1A RNASET2 RPL10 RPL10A RPL11 RPL12 RPL13 RPL13A RPL14 RPL15 RPL17 RPL18 RPL18A RPL19 RPL21 RPL22 RPL22L1 RPL23 RPL26 RPL29 RPL3 RPL30 RPL31 RPL32 RPL34 RPL35A RPL36A RPL37 RPL37A RPL39 RPL4 RPL5 RPL6 RPL7 RPL7A RPL8 RPL9 RPLP0 RPS12 RPS13 RPS14 RPS15 RPS15A RPS16 RPS18 RPS19 RPS2 RPS20 RPS23 RPS24 RPS27A RPS28 RPS3 RPS3A RPS4X RPS4Y1 RPS5 RPS6 RPS7 RPS8 RPS9 RPSA RUNX1 SAT1 SEC11A SERPINA1 SH3YL1 SLC12A2 SLC25A6 SOCS3 SOD2 SOX9 SPDEF SYNE2 SYNGR2 TESC TFF3 TGIF1 TM9SF3 TMC5 TMED3 TMED9 TMEM123 TMEM147 TMEM97 TMEM98 TMPRSS3 TSPAN13 WFDC2 YBX3 ZC3H12A ZG16B

Column: 12885_2026_16551_MOESM2_ESM.xlsx-Table_S2-Unnamed_6
Genes (194): ACAT1 ACP5 ACSM3 ADA ADAMTS1 ADI1 ALDH6A1 ANAPC13 ANKRD22 ANKRD37 ANXA3 APLP1 AQP3 AQP5 ARHGAP18 ARSD ASNS ATF3 AZGP1 BAIAP2 BNIP3 C16orf89 C9orf152 CA9 CBX4 CCKBR CCN1 CCN2 CCPG1 CDC42EP1 CHRM3 CIRBP CITED2 CKB CLU CMTM8 COA3 COBLL1 CREB3L4 CST3 CXCL17 CYB5R1 CYP4X1 DCXR DGKD DKK3 DNAJB1 DUSP1 ECI2 EEF1G EFEMP1 EGR1 EIF4EBP3 ELAPOR1 ELL2 ENAH EPHB3 ERGIC1 FAM3B FAM3C FARP1 FBP2 FBXL13 FKBP11 FMOD FNDC3B FOLR1 FOS FOSB FUT9 GADD45B GAMT GATM GDF15 GLUL GPER1 GPRC5C GPT2 GSTA4 GSTM2 GSTM3 HBEGF HERPUD1 HMGCS2 HMOX2 HOMER2 HPN HSPA1A HSPA2 HYI ID2 ID3 IER2 IGFALS IGFBP2 IRX2 ITM2A JUN JUNB KCNE2 KLK11 LAMP2 LDHB LEPR LIFR LIPF LMAN1 LRRC26 LTF MAFB MECOM MPC2 MRPS24 MT-ATP8 MT-CYB MT-ND1 MT-ND3 MT-ND4L MT-ND6 MT1E MT1F MT1G MT1H MT1M MT1X MT2A MUC6 MYLIP NBPF12 NFIC NFKBIZ NME2 NPDC1 NR2F2 NUCB2 NUPR1 NXF1 PABPC4 PAIP2B PAPSS1 PDIA2 PDILT PGA3 PGA4 PGA5 PGC PHGDH PIK3C2G PLTP PMM1 POU2AF1 PRDX4 PRR15L PRSS8 PTPRZ1 PXMP2 RAB4A RAMP1 RARRES2 RASD1 REG1A RGMB RHOBTB1 RNF130 RORC RPL17 RPS17 SBSPON SEC62 SGK1 SH3YL1 SLC12A2 SLC1A5 SLC25A36 SLC9A4 SNAI1 SNRPN SNTB1 SPDEF SSR4 SYTL1 TCEA3 TMED6 TMEM97 TMEM98 TMT1A TPD52L1 TPM2 TRIP11 TSC22D3 WIPI1 XBP1 XYLT2 ZNF503

Column: 12885_2026_16551_MOESM2_ESM.xlsx-Table_S2-Unnamed_7
Genes (200): ABRACL ACAP1 ACTB ACTR3 ALOX5AP ANP32B ANP32E ANXA6 APBB1IP APOBEC3G ARHGDIB ARPC1B ARPC2 ARPC3 ARPC5 ASPM B2M BATF BIRC5 BTG1 BUB3 CACYBP CALM1 CALM3 CBX3 CCL5 CCNI CD2 CD247 CD37 CD3D CD3E CD3G CD48 CD52 CD53 CD69 CD7 CD74 CDK1 CELF2 CENPF CENPM CFL1 CKLF CLEC2B CNN2 CORO1A COTL1 CREM CST7 CXCR4 CYRIB CYTIP DDIT4 DDX39A DEK DNAJC9 DNMT1 DUSP2 DUT ELOVL5 EMB EMP3 ENO1 EVL FLNA FNBP1 FXYD5 FYN GAPDH GMFG GNG2 GPSM3 GYPC GZMA GZMB H2AX H2AZ1 H2AZ2 H4C3 HCLS1 HCST HLA-A HLA-B HLA-C HLA-DPA1 HLA-DPB1 HLA-DRB1 HLA-E HMGB1 HMGB2 HMGN1 HMGN2 HNRNPA1 HNRNPA2B1 HNRNPDL HSP90AA1 HSPA8 IFI16 IFITM1 IFITM2 IKZF1 IL2RB IL2RG IL32 ITM2A LAPTM5 LAT LCK LCP1 LDHA LDHB LDLRAD4 LGALS1 LIMD2 LMNB1 LPXN LSP1 MBNL1 MKI67 MSN NAP1L1 NASP NKG7 NR3C1 NUCKS1 NUDT1 NUSAP1 OAZ1 PCNA PDE4B PFN1 PGAM1 PGK1 PHF19 PPIA PPP1R18 PSIP1 PSMB9 PSME1 PTMA PTPN7 PTPRC PTPRCAP PTTG1 RAC2 RAD21 RAN RBM8A RGCC RGS1 RGS10 RHOG RHOH RPA3 RPL28 RPLP1 RPSA RRM2 RUNX3 S100A4 SAMSN1 SEPTIN1 SEPTIN6 SEPTIN7 SH2D2A SH3BGRL3 SLA SLBP SMC2 SMC4 SNRPB SPOCK2 SRGN SRSF2 SRSF7 STK17A STK17B STMN1 SUB1 SUMO2 TBC1D10C TMPO TNFAIP3 TNFRSF1B TOP2A TPM3 TPX2 TSC22D3 TUBA1B TUBB TYMS UBE2C UCP2 VIM WAS WIPF1 YBX1 ZWINT

Column: 12885_2026_16551_MOESM2_ESM.xlsx-Table_S2-Unnamed_8
Genes (198): ACADM ACADS ACAT1 ACO2 ADA AK3 AKR7A3 ALDH1A1 ANAPC16 APOBEC2 ARHGAP18 ATP4A ATP4B ATPAF1 AUH AURKAIP1 BNIP3 BOLA3 C18orf32 CALM1 CCNI CDC42EP1 CHCHD10 CHCHD2 CHIA CIAO2A CKB CKM CLIC6 COA3 COMMD6 COX14 COX17 COX4I1 COX5A COX5B COX6A1 COX6B1 COX6C COX7A2 COX7A2L COX7B COX7C COX8A COXFA4 CPA2 CYB5A CYC1 CYCS CYSTM1 DCXR DDT DECR1 DLD DUSP4 ECHDC3 ECHS1 ECI2 EIF3K EIF5A2 EPN3 ESRRG ETNPPL EZR FAM162A FGD4 FIS1 FKBP4 FRMD1 FTH1 FTL FXYD4 G0S2 GABARAP GABARAPL1 GAPDH GHITM GLOD4 GLUL GOT1 GOT2 GPT2 GPX4 GSTA1 H3-3A HADH HADHB HIBADH HMOX2 HPCAL1 HSPE1 IDH2 IGFBP2 ISCU KCNE2 KGD4 KIAA1191 LAMTOR5 LDHB LIFR LIPF MDH1 MDH2 MICALL1 MICOS10 MPC1 MPC2 MRPL34 MRPL41 MRPS12 MRPS24 NDUFA1 NDUFA10 NDUFA12 NDUFA3 NDUFA5 NDUFA6 NDUFA8 NDUFAB1 NDUFB1 NDUFB10 NDUFB11 NDUFB2 NDUFB3 NDUFB4 NDUFB5 NDUFB7 NDUFC1 NDUFS1 NDUFS2 NDUFS3 NDUFS5 NDUFS6 NDUFS8 NDUFV1 NDUFV2 NFE2L2 NHERF1 NICOL1 NR0B2 ODAM PDHA1 PDHB PEBP1 PGA3 PGA5 PLEKHB2 PRDX1 PRDX2 PRDX3 PRDX5 PRPS2 PRR13 PRR15L PSCA PXMP2 RAB11A RAB11FIP2 RAB17 RAB4A RAP1GAP REXO2 SDHB SDHC SDHD SERF2 SH3YL1 SKP1 SLC25A3 SLC25A4 SLC25A5 SNX6 SOD1 SRP14 STARD10 STX12 SUCLG1 SUCLG2 TBC1D14 TBCA TMEM141 TPD52L1 TPI1 TRIM50 TXNDC17 TXNIP UQCR10 UQCRB UQCRC1 UQCRC2 UQCRFS1 UQCRH UQCRQ VDAC1 VDAC2 VSIG2 WBP2 YBX1
